Paper: PMC9270427
Gene lists read by software from the paper's tables and supplementary files (Rummagene). Names were converted to human gene symbols, whatever the organism studied; row order is not kept.

Column: 41467_2022_31341_MOESM4_ESM.xlsx-Supplementary_Data_Table_3-gene
Caption: likely oncogenic hotspot mutations and truncating mutations in tumour suppressor genes (Methods, Supplementary Data **3**)  Supplementary Data Table 3
Genes (27): AMER1 APC ARID1A ARID2 ASXL1 BCOR BRCA2 CARD11 CDK12 CREBBP EP300 ERBB2 FBXW7 GRIN2A KMT2C KMT2D KRAS MAP2K1 NF1 PIK3R1 PTPN11 RB1 RBM10 SETD2 SMAD2 STAG2 TP53
